Paper: PMC12583774
Gene lists read by software from the paper's tables and supplementary files (Rummagene). Names were converted to human gene symbols, whatever the organism studied; row order is not kept.

Column: 41467_2025_64674_MOESM4_ESM.xlsx-figure_6-Unnamed_41
Genes (6): CHMP5, IFI6, IFIT2, IRF7, OAS1, RSAD2

Column: 41467_2025_64674_MOESM4_ESM.xlsx-supplementary_figure_17-IBTK
Genes (287): ACSL4, ADD3, ADGRB3, ADGRL3, AGA, AK5, AKAP6, ALDH1L2, ALDH7A1, AMN1, ANXA1, ANXA3, ANXA4, APIP, APLF, ARHGEF6, ARSG, ASNS, ASS1, ATG10, ATG4C, ATP23, ATP8A1, BCHE, BCKDHB, BCL2L13, BLVRB, BST2, BTBD8, C4orf50, C8orf34, C9orf72, CA2, CABCOCO1, CACNA2D3, CALCB, CAPG, CCDC122, CCDC167, CCL5, CDCA7L, CFAP20DC, CFAP97, CHAC1, CHST9, CLYBL, CNTN1, COL5A2, CP, CPS1, CPT1C, CPVL, CR2, CRYL1, CTBS, DCAKD, DDX60, DECR1, DEPTOR, DERA, DET1, DHTKD1, DNAH11, DNAH14, DNAH6, DOCK11, DPH6, DTD1, DYNC2LI1, DYNLT2B, DZIP3, EDIL3, EFEMP1, EIF2S3B, EIF4EBP1, ENOX2, ENPP1, EOLA1, EPHX2, ERICH2, FBXL4, FBXO36, FEZ1, FGGY, FHIT, FPGT-TNNI3K, FRK, FRY, FUT8, FXYD6, FXYD6-FXYD2, G0S2, GADD45B, GALNT12, GALNT13, GAP43, GCNT1, GLDN, GLRB, GNAZ, GNG4, GPC6, GPM6A, GRAMD1C, GRB14, GSDME, GSTA4, HACD1, HAUS4, HFM1, HHAT, HIBADH, HLA-DPA1, HMOX1, HS6ST3, HTRA1, ICA1, IDH2, IFIT1, IFIT2, IFIT3, IL17RD, IMPA2, INSIG1, ITGA1, JAKMIP1, JUN, KATNBL1, KCNQ5, KIZ, KLHL3, KMO, KRCC1, KYAT3, LACC1, LBH, LDAH, LHPP, LIN7A, LOC127933115, LSAMP, LY75-CD302, LYPD6, LYRM1, LYRM9, MBNL3, ME2, MMP16, MPP7, MSRB2, MYLK, MYO3A, MYOM2, NDNF, NEFM, NEMP2, NIPSNAP1, NIPSNAP3A, NIT2, NLGN1, NLN, NMRK1, NQO2, NT5DC1, NTAQ1, NUCB2, NUP62CL, NUPR1, OASL, OLFM2, OPN3, OSTF1, P4HA1, PAM, PAQR8, PARM1, PCCA, PCK2, PEX1, PEX7, PHYH, PIGN, PIR, PKIB, PLA2G4A, PLA2G7, PLAT, PLCH1, PLD1, PLGRKT, PPARG, PPIC, PPIL6, PPP3CC, PPP4R4, PRDM5, PRELID2, PRSS23, PSAT1, R3HDM2, RBM11, RBM43, RBP1, RCAN2, RDM1, RGS10, RGS16, RNF128, RPL22L1, RPL39L, RPL4, RPS23, RUNDC3B, RWDD2B, SAMD12, SCAPER, SDHAF4, SDSL, SEL1L3, SEMA3D, SEMA3E, SEPTIN10, SERPINF1, SGK1, SKAP2, SLC16A9, SLC1A1, SLC25A15, SLC25A27, SLC66A3, SLC7A3, SLC9A9, SMIM14, SMIM20, SNAI2, SNAP91, SNX10, SNX24, SPAG16, SPOCK3, SRD5A3, SSBP2, ST6GAL1, ST6GALNAC3, STK39, STN1, STOX1, STX8, STXBP6, STYXL1, SUCLG2, SULF1, SULT1A1, SUPT3H, SYT16, SYTL5, TBC1D5, TDRD3, TENM1, TMEM106B, TMEM117, TMEM144, TMEM171, TMEM256, TMEM266, TMSB4X, TNNI3K, TPD52L1, TRIB1, TRIQK, TSC22D3, TSEN15, TSPAN2, TTC39B, TTLL1, UACA, UGT3A2, UROS, USO1, VWDE, WDR31, WIPI1, ZC3H6, ZMAT1, ZNF277, ZNF280D, ZNF76

Column: 41467_2025_64674_MOESM4_ESM.xlsx-supplementary_figure_17-PAQR8
Genes (141): ABCA2, ACOT11, ADAMTS10, ADAMTS7, ADCY1, ADD2, ALDH1L2, AMOT, ARHGAP22, ARHGEF6, B4GALNT3, BACE2, BAHCC1, BCKDHB, BTN3A2, C4orf50, CACNA1H, CAMKV, CD99L2, CDK18, CFAP97, COL25A1, CR2, CUX2, DCAKD, DHRS3, DHTKD1, DPYSL5, EBF4, EGLN3, ENPP1, ENTREP2, EXD3, FAM234A, FBXL4, FLOT2, FMNL3, FRK, FXYD6, FZD10, GAA, GALNT12, GCNT1, GNAZ, GNG4, GNG7, GPR153, GPRIN3, GRAMD4, GRID2IP, HSPG2, HTRA1, HTRA3, ICAM5, IDH2, IKBKE, IL17RD, IMPA2, JAKMIP1, KAZN, KCNB2, KCNG1, KCNIP3, KCNJ4, KCNQ5, KIAA1549L, KIF21B, KREMEN1, LDLRAD2, LGALS3BP, LPCAT4, LRATD2, LRP8, LRRC20, LRRN2, LYPD6, MAPK15, MAPK4, MATK, MDGA1, MEGF6, MGAT3, MLXIPL, MMP17, MYOM2, NBEAL2, NECAB2, NEK6, NHSL2, NIPSNAP1, NOS2, NOXA1, NRXN3, NUP210, OLFM2, OPRL1, OSBPL5, PCK2, PGGHG, PIGZ, PLCH1, PODXL2, PPARG, PREX2, PRPF40B, PTP4A3, R3HDM2, RAPGEF4, RASL10B, RHBDL3, RIN2, RNF144A, RNF157, RUNX1T1, SAMD12, SCARA3, SDC3, SDK2, SEL1L3, SEMA6B, SH3PXD2B, SLC16A9, SLC6A9, SLC7A2, SLC7A3, SNX10, ST6GAL1, STAT5B, STK39, STOX1, STUM, TBC1D5, TENM4, TIMELESS, TMEM266, TSPAN18, UNC5C, VIPR1, WIPF1, WIPI1, ZNF76

Column: 41467_2025_64674_MOESM4_ESM.xlsx-supplementary_figure_17-C17orf98
Genes (548): ABL1, ABTB2, ACTA1, ACTB, ADAT3, ADCY9, ADD1, ADGRL1, AHDC1, AKIRIN2, ALDH3A1, AMBRA1, AMIGO3, ANKRD11, ANKRD52, ANKRD53, AOC2, AOC3, AP1M1, AP2A2, AP3D1, AP5B1, AP5Z1, APC2, ARHGAP45, ARHGAP6, ARHGEF11, ARHGEF18, ARHGEF2, ARID1A, ARMC5, ASPNAT, ATAD3B, ATG2A, ATG4D, ATN1, ATOSA, ATP13A1, ATP6V0C, ATXN2, ATXN2L, ATXN7L3, AVIL, AXIN1, BAG3, BAG6, BAHD1, BAIAP2, BANP, BAZ2A, BCAR1, BCL9L, BCORL1, BEND3, BICRA, BLOC1S3, BRD1, BRD3, BRD4, BRPF1, BRPF3, C19orf44, C20orf204, CACTIN, CAMSAP1, CAMSAP3, CAMTA2, CARD9, CASKIN2, CASS4, CASTOR2, CASZ1, CBARP, CCAR2, CCDC102A, CCDC120, CCDC9, CCNF, CCR6, CD101, CDAN1, CELSR2, CELSR3, CEP170B, CFAP410, CHD8, CHERP, CIC, CLUH, CMTM3, CNOT3, COL1A1, CPSF7, CRAMP1, CREBBP, CRLF1, CRTC1, CSK, CSNK1D, CSNK1E, CSRNP1, CTSD, CYP2C18, DAB2IP, DAPK3, DCAF4L1, DCHS1, DGCR2, DHX34, DHX37, DLG5, DMPK, DMWD, DNAH17, DNAJC5, DOK3, DOT1L, DPP9, DRC3, DTX2, DUS3L, DUSP7, DUSP8, DYRK1A, DYRK1B, EDC4, EEF1A2, EHD1, EHMT2, EID3, EIF4G1, ELL, EN2, ENTREP3, EP300, EPHA1, EPHB4, EPN1, EPPK1, ESPL1, EXOSC6, FAAP100, FAM193A, FAM222A, FASN, FBRS, FBRSL1, FBXL18, FBXL6, FBXO46, FERMT3, FGD1, FGF18, FIZ1, FLCN, FLNC, FOXD4, FOXD4L1, FOXK1, FOXM1, FOXP4, FOXRED2, FRS3, FURIN, FZD8, FZR1, GALNS, GARIN1A, GATA2, GATAD2A, GCNA, GFOD2, GIGYF1, GJD3, GLIS2, GMEB2, GNA11, GOLGA3, GPR75, GRIK5, GYS2, H2AX, H2BC15, H2BC26, H3C10, H3C6, H4C8, HCFC1, HCN2, HECTD4, HEYL, HIC2, HIPK2, HLX, HOXA6, HOXB5, HRH4, HSD17B1, HUNK, IGHMBP2, IL12RB2, INCENP, INPP5J, IP6K1, IPO4, IRAK1, IRGQ, JRK, KANSL1, KCNAB3, KCTD6, KDM2A, KDM6B, KEAP1, KHSRP, KIF18B, KIF1C, KIF26A, KLB, KLC2, KLF16, KLHL26, KMT2B, KMT2D, KMT5C, KRABD3, LAMP1, LARP1, LATS2, LMTK2, LMX1B, LOC122526780, LRFN1, LRFN3, LRP1, LRRC8A, LSMEM1, MAFG, MAGEE1, MAML1, MAP1A, MAP1S, MAP2K3, MAP3K11, MAP3K12, MAP3K9, MAP7D1, MAPK7, MAPK8IP1, MAPK8IP2, MARCHF9, MARK2, MARVELD1, MBD1, MBD6, MBOAT7, MC1R, MED16, MED26, MEF2D, MEGF8, MEPCE, MEX3D, MGAT4B, MGRN1, MICALL1, MIDEAS, MIDN, MIER2, MLLT1, MLXIP, MNT, MRTFA, MSH4, MSI1, MTF1, MTSS2, MYLK2, MYPOP, NAA60, NACAD, NACC1, NCKAP5L, NCLN, NCOA5, NDST1, NECTIN1, NEURL4, NFIC, NFIX, NHERF2, NKX2-2, NKX6-1, NOTCH1, NOTCH3, NOVA2, NOXO1, NPC1L1, NPLOC4, NR1D1, OR2B6, OVGP1, P2RY11, PAK4, PAXIP1, PCNX3, PDE4A, PELP1, PER1, PER2, PGAM2, PHF12, PHF13, PHRF1, PIANP, PIGW, PIK3R2, PITX1, PLCD3, PLCD4, PLEC, PLEKHM1, PLK1, PLXNA1, POFUT2, POLE, POLGARF, POLR2A, POM121C, POU2F2, PPAN, PPAN-P2RY11, PPP1R10, PPP1R13L, PPP1R26, PPP1R37, PPP6R1, PPRC1, PRDM11, PRKACA, PRKD2, PRMT2IP, PROB1, PRR12, PRR22, PRRC2A, PRRC2B, PTAFR, PTBP1, PTGS1, PYCARD, PYGM, QRICH2, RAD54L2, RAVER1, RBM10, RELA, REPIN1, REXO1, RFX1, RGMA, RHBDD3, RIMS4, RNF126, RNF187, RPTOR, RREB1, RUNX3, RXRA, SACK1G, SACK1H, SAMD1, SAMD4B, SART1, SBF1, SBNO2, SCAF1, SCAF4, SCRIB, SEC16A, SEMA4C, SEMA4D, SETD1A, SETD1B, SF1, SF3A1, SF3B4, SH3BP1, SH3PXD2A, SHISA4, SIN3B, SIPA1L3, SKI, SLC17A9, SLC25A10, SLC25A22, SLC25A25, SLC27A4, SLC38A12, SLC38A7, SLC45A4, SLC52A2, SLC5A10, SLC6A4, SLC6A8, SLC9A1, SLX4, SMARCA4, SMCR8, SMG9, SNAPC4, SNRK, SOCS7, SP2, SPATA2, SPHK2, SPPL3, SPRED2, SRC, SRCAP, SREBF1, ST3GAL2, SUFU, SUPT6H, SYT15B, TACC3, TADA2B, TAF4, TAF7L, TAGLN, TAOK2, TBC1D10B, TBC1D17, TCF3, TCF7, TESK1, TET3, TFE3, TICRR, TIGD5, TINCR, TJAP1, TLE3, TLN1, TLX3, TMCC2, TMEM184B, TMEM201, TMEM265, TNFSF12-TNFSF13, TNFSF13, TNRC18, TNRC6C, TOLLIP, TONSL, TOR4A, TP73, TRAPPC14, TRIM11, TRIM28, TRIM72, TSC2, TSC22D2, TSC22D4, TSSK2, TTC24, TTPAL, TUBA8, TUBB4A, TUT1, UBAP1L, UBE2J2, UBE2O, UBN1, UBQLN2, ULK1, UPF1, USP42, VARS1, VPS18, VWCE, WDR24, WDR81, WHAMM, WIZ, WNK2, XAB2, YLPM1, YTHDF1, ZBTB18, ZBTB45, ZBTB7A, ZBTB9, ZC3H18, ZC3H3, ZC3H4, ZCCHC14, ZDHHC11, ZDHHC8, ZFHX3, ZFP41, ZFTA, ZFTRAF1, ZIC2, ZMIZ1, ZMYND19, ZNF142, ZNF205, ZNF212, ZNF213, ZNF219, ZNF236, ZNF282, ZNF316, ZNF319, ZNF324, ZNF324B, ZNF335, ZNF385A, ZNF408, ZNF446, ZNF48, ZNF500, ZNF503, ZNF512B, ZNF524, ZNF526, ZNF574, ZNF579, ZNF580, ZNF592, ZNF598, ZNF628, ZNF629, ZNF646, ZNF653, ZNF696, ZNF703, ZNF707, ZNF710, ZNF74, ZNF746, ZNF777, ZNF785, ZNF786, ZNF865, ZSWIM4, ZYX
